Paper: PMC2893025
Gene lists read by software from the paper's tables and supplementary files (Rummagene). Names were converted to human gene symbols, whatever the organism studied; row order is not kept.

Column: v1.xml-TABLE_3-Gene
Genes (8): CD44, CX3CR1, CXCL12, MEF2A, PLA2G7, PTGER3, PTGIS, VEGFC
